Gene lists read by software from the paper's tables and supplementary files (Rummagene). Names were converted to human gene symbols, whatever the organism studied; row order is not kept.

Genes (11): CLOCK, CRY1, PER2, ABCA1, BMAL1, PER1, CYP7A1, BHLHE40, GAPDH, BHLHE41, CRY2
Column: ijmm-42-05-2720.nxml--Gene
Caption: to have stronger interactions among themselves (average local clustering coefficient, 0.849; Fig. 4 and **Table III**)  Data of String interactionsARNTLCRY1PER2PER1CLOCKBHLHE41BHLHE40ABCA1SREBF1CYP7A1

Genes (11): BHLHE40, PER2, CRY2, BMAL1, CLOCK, PER1, BHLHE41, CYP7A1, NR1H3, ABCA1, SREBF1
Column: ijmm-42-05-2720.nxml--node1

Genes (10): ABCA1, CRY1, CLOCK, BMAL1, BHLHE40, SREBF1, PER1, BHLHE41, CYP7A1, PER2
Column: ijmm-42-05-2720.nxml--node2

Paper: PMC6192718
